Paper: PMC9442988
Gene lists read by software from the paper's tables and supplementary files (Rummagene). Names were converted to human gene symbols, whatever the organism studied; row order is not kept.

Column: 40164_2022_302_MOESM7_ESM.xlsx-Sheet1-Table_S3_Genes_that_positively_correlated_with_circRIC8B_R_0_5
Caption: that the metabolites were differentially expressed between the two groups (Fig. 5D, Additional file **7**)  Additional file 3: Table S3. Genes that positively correlated with circRIC8B (R>0.5)
Genes (23): TVP23A, SUSD2, SLC26A7, LPL, NPM2, SYNDIG1L, RYR1, CEP15, ZAN, KCNK12, LRFN5, TMEM151B, SUOX, AKAP12, ACSM5, SIX5, COL4A1, CNTLN, PRDM16, KL, ACOT4, VSIG10, H1-0
